Paper: PMC3953410
Source: Rummagene, which extracts columns of genes from supplementary tables. Genes are given as human symbols even where the study used another organism, and not in the table's order.

Column: pone.0091442.s003.docx-0-Gene; pone.0091442.pdf-3-Unnamed_0; pone.0091442.pdf-4-Gene; pone.0091442.pdf-5-Gene
Caption: and overall body fat percentage, whereas no association was observed with leg fat percentage (**Table S3**)  Associations of individual SNPs and GRS with inverse normally transformed BMI, body fat percentage, trunk fat percentage and leg fat percentage.(DOCX)  Click here for additional data file
Genes (28): BCL2A1, BDNF, CDKAL1, DNAJC27, ETV5, FAIM2, FTO, GIPR, GNPDA2, GP2, KCTD15, KLF9, LINGO2, MAP2K5, MC4R, MTCH2, MTIF3, NEGR1, NUDT3, PCSK1, PTBP2, RPL27A, SEC16B, SH2B1, TFAP2B, TMEM160, TMEM18, TNNI3K

Column: pone.0091442.s004.docx-0-Gene
Caption: nominally significant interacted with PA on BMI (betainteraction = 0.53 kg/m2; P = 0.04) (**Table S4**)  Interactions of individual SNPs and physical activity on BMI.(DOCX)  Click here for additional data file
Genes (27): BDNF, CDKAL1, DNAJC27, ETV5, FAIM2, FTO, GIPR, GNPDA2, GP2, KCTD15, KLF9, LINGO2, MAP2K5, MC4R, MTCH2, MTIF3, NEGR1, NUDT3, PCSK1, PTBP2, RPL27A, SEC16B, SH2B1, TFAP2B, TMEM160, TMEM18, TNNI3K

Column: pone.0091442.s002.docx-0-Gene
Caption: panel (http://mathgen.stats.ox.ac.uk/impute/impute.html, version 2.1.2), and the 11 imputed SNPs had a high quality (Proper_info>0.8) (**Table S2**)  Characteristics of 28 established SNPs.(DOCX)  Click here for additional data file
Genes (26): BDNF, CDKAL1, DNAJC27, ETV5, FAIM2, FTO, GIPR, GNPDA2, GP2, KCTD15, KLF9, LINGO2, MAP2K5, MC4R, MTCH2, MTIF3, NEGR1, NUDT3, PCSK1, PTBP2, RPL27A, SEC16B, TFAP2B, TMEM160, TMEM18, TNNI3K
